Gene lists read by software from the paper's tables and supplementary files (Rummagene). Names were converted to human gene symbols, whatever the organism studied; row order is not kept.

Genes (13): GSTO1, VWA8, MEN1, GTPBP10, ANKAR, SPMIP3, RPS16, FAM135A, CLTC, SF3B1, MANSC1, ADGRG2, VPS4B
Column: hgv201713-s3.xls-Sheet1-Unnamed_2
Caption: Click here for additional data file

Paper: PMC5406389
